Paper: PMC8203351
Source: Rummagene, which extracts columns of genes from supplementary tables. Genes are given as human symbols even where the study used another organism, and not in the table's order.

Column: BMRI2021-5544264.nxml--Genes
Caption: the top 20 greatest degree genes of connection in the PPI network as candidates (**Table 2**)  Top 20 genes with the largest degree in the PPI networkIL6CXCL8CCL2PTGS2ICAM1THBS1CXCL1CD34NCAM1KITMMP3ITGB3IL15FGF13ITGA6MMP13PGRARCXCL9MMP1
Genes (20): PTGS2, ITGA6, CXCL9, ICAM1, MMP1, IL15, CCL2, IL6, MMP3, NCAM1, CD34, FGF13, AR, CXCL1, ITGB3, PGR, THBS1, CXCL8, MMP13, KIT

Column: 5544264.f1.txt--Symbol
Caption: Table S1: the differentially expressed genes between RA patients and OA patients in GSE56409  Click here for additional data file
Genes (363): ANOS1, C8orf34, HOXA13, KIT, RTN1, HCLS1, CCDC85C, RASGRP3, EDNRB, HTR2A, WNT16, PAQR5, PTPN22, ADAMDEC1, PARP8, TRH, TMEM255A, ANKRD28, ZNF814, CCN6, MMP3, ANK3, ITGB8, BAALC, MEGF10, LMCD1, ADAM33, PPARGC1A, CDH10, HEBP2, HOXB2, TSPAN18, GTF2H2C, GSDMB, AJAP1, NRN1, MCTP2, ARHGEF28, PPP1R14C, STEAP1, NAMPT, FAM131B, ST3GAL6, CDS1, SLC1A2, PAX9, OLFM4, TNFRSF11B, PLP1, AIF1L, SPATA17, TNIK, NUAK2, PCBP2, TNC, LHX9, MASP1, DOK6, NEDD9, RPS28, SLC7A2, TNS3, PTGER4, MRPL43, IRAG1, TENT2, RBPMS2, LGI1, HES1, COL8A1, FBN2, CDCP1, RAB3IP, FHIP1A, MMP1, NBR1, EFNB2, PRKAR2B, MMP13, FOLR3, FBLN2, THBS1, INHBA, TLCD4, FABP3, SEMA5A, SULT4A1, SYDE1, STC2, COL13A1, FGL2, STARD4, COL4A5, DOCK7, SCG2, PALMD, SPECC1, PPP2R2C, SCARA5, FAM167A, SLC16A6, CRABP2, MCOLN2, SGCA, ENPP1, WWC1, ARAP2, HTRA3, LIF, SLIT3, SPOCD1, KIAA1549L, CP, SLC2A5, SOX6, DSP, COL11A1, HAPLN1, TGM2, DUOX1, SLC38A9, ZSWIM7, HOXC11, SERPINA1, CYB561, GDF7, HLA-DRA, EMB, BAIAP2L1, GPR88, MSX2, FOXC1, VEPH1, ASPA, MDM2, NR2F1, REEP1, MAP7, GALNT3, LRRTM2, LIPG, IRX1, CBFA2T2, VSTM2L, MARVELD2, RSPO3, CDO1, CEPT1, TMEM35A, NPAS3, VAMP8, AR, FILIP1, PCSK1, NPR1, TMEM196, ZNF207, ADCY2, FAM89A, VASH2, NETO2, HLA-DRB4, NEDD4L, NRCAM, CORIN, STXBP6, PDGFRA, ELP5, NCALD, ELFN1, RASSF2, FRMPD4, WWOX, COL4A4, RERG, NEFH, LRRFIP2, APELA, ARAP3, PMEPA1, XPNPEP3, TRPC6, TENT5C, RAB11FIP1, TEK, TRAPPC12, UPP1, STAT4, TSHZ2, TDRD9, TAFA5, IGFBP5, COL15A1, PCDHB4, TENM2, GDF5, HMBOX1, CXCL3, ADRA2A, OAF, PPM1H, MIA, TOX, NRP2, CXCL1, SCN1A, PAX1, TSLP, ARID1B, P3H2, HS3ST3B1, NTNG1, CD34, DEPTOR, AQP3, TMEM176A, NAA25, NOTCH3, NCAM1, BRINP1, ALPK2, TMTC2, HPSE, ICAM1, SLC19A3, PPP1R13L, AKAP10, BST2, PGR, ALDH3A1, FGF13, ZNF385B, OCIAD2, SHB, WNT9A, SPINK13, CH25H, NKX3-1, C11orf87, NRG2, CCL7, SMAGP, BHLHE41, DPYSL4, HLA-DPA1, SAMD5, TRIM9, LRRN3, LRRC17, ECHDC3, LRRN1, NRK, KRTAP1-5, SAMD4B, C1QTNF3, NHSL2, ARFGEF3, RGS4, EYA2, PTGS2, IL6, MAK, NHSL1, ZFP14, KIF13A, GPAT3, GPM6B, PSG1, PITPNB, LYPD6, CCL2, CXCL9, CCL8, CHDH, LOXL4, CCDC3, SLC22A3, HOPX, LYPD6B, HLA-DRB1, KCNE4, PHACTR1, RCAN1, MYRIP, ITGA6, SLC29A4, NXPH2, CDK15, PHKA1, CACNA2D3, FGFBP2, LIPH, KIF13B, BCL11B, MAOB, RIPOR2, FCRLB, DCLK1, CXCL6, STEAP2, ERFE, CHST2, NXN, LGR5, ABCC3, PMAIP1, ZMAT1, IGFBP7, IL20RB, POSTN, STK26, CELSR1, APCDD1, ITGB3, PI16, GRIA1, GREM2, KCNS3, ADGRF5, NOX4, CPM, FMO2, CFAP69, ESCO2, RNF144B, RNF175, PDPN, PTGER3, MME, SLC2A1, TOR4A, FRMD4B, ADAM23, VTI1A, GSTT2, FAT3, PODXL, CILP, XPNPEP2, GPR4, STC1, KANSL1, CXCL8, IL15, TP53TG3, IFITM1, SEMA3A, PTPRE, LRRC8E, ACE, PIEZO2, MX1, FRZB, CATSPER2, CLEC3B, KCTD4, GNRH1, TNFAIP6, AS3MT, F2RL1, HERC6, GAP43, SH3RF2
